Source: Rummagene, which extracts columns of genes from supplementary tables. Genes are given as human symbols even where the study used another organism, and not in the table's order.

Genes (109): ACAP2, AFF4, AFTPH, AGFG1, AHCTF1, ALKBH5, ALYREF, ARAF, ARHGAP19, ARHGEF6, ARL14EP, BAD, C19orf38, CAMK2G, CBX1, CCDC25, CCDC88A, CDK17, CEBPB, CFDP1, CHTF18, CLK3, COTL1, CRTC2, CYTIP, DDX3X, DENND4B, DNM1L, DYNC1H1, DYRK1B, EBAG9, ECT2, EHBP1, EIF3A, ESS2, EVI2B, FMNL1, FUNDC1, GABPA, GNL1, GOLGA2, GORASP1, GPATCH1, GRIPAP1, GSK3B, GZMB, H1-1, H2AC25, HJURP, HNRNPA3, HTRA2, KHDRBS1, KIF23, LRCH4, MAP3K20, MRGBP, MSL2, MTDH, MYB, NCBP1, NEDD4L, NEK1, NOL12, NSD2, NUDT5, NUMBL, NUP35, OXSR1, PANK2, PDHA1, PPP2R5A, PRPF38B, PRPSAP1, PTCD2, RAD51AP1, RBM10, RBM26, RBMXL1, RFC5, ROCK1, RPL34, RPS2, RPS6KA4, RRBP1, RSRC1, RTN4, SAFB2, SAMHD1, SLBP, SMG6, SPECC1, SRP14, SRSF3, SSH3, STRAP, SYAP1, TAF3, TAGLN2, TEX2, TEX264, TMPO, TSC1, TSC22D4, USP8, WDR81, WWP2, ZBTB7A, ZNF638, ZZZ3
Column: 12014_2023_9406_MOESM2_ESM.xlsx-Table_S5-Unnamed_3
Caption: The Additional file **2**  Additional file 2: Table S1. SBDS heavy-labeled phosphorylated peptide standards. Table S2. Common and unique phosphoproteins identifed across all four CVs based on PSM acquisition. Table S3. High confdence modifcation sites identifed in LFQ (p < 0.01). Table S4. High confdence modifcation sites identifed in pHASED (p < 0.01). Table S5. Unique and common phosphoproteins identifed in LFQ and pHASED datasets. Table S6. Phosphorylated master protein kinases identifed in LFQ dataset (p < 0.01). Table S7. Phosphorylated master protein kinases identifed in pHASED dataset (p < 0.01). Table S8. FLT3-D835 mutations associated with resistance to tyrosine kinase FLT3 inhibitors. Table S9. Kinase-Substrate analysis of LFQ dataset for resistant cells in comparison to FLT3-ITD (log2 fold change±0.5). Table S10. Kinase-Substrate analysis of pHASED data?set for resistant cells in comparison to FLT3-ITD (log2 fold change±0.5). Table S11. Canonical pathways identifed as signifcantly associated with LFQ dataset for resistant cells in comparison to FLT3-ITD. Table S12. Canonical pathways identifed as signifcantly associated with pHASED dataset for resistant cells in comparison to FLT3-ITD. Table S13. Kinase activity inferred by KSEA analysis of phosphorylation changes in pHASED dataset (log2±0.5, p≤0.05) for resistant cells in comparison to FLT3-ITD. Table S14. Mutation-specifc response to sorafenib. IC50 compared to FLT3-ITD. Table S15. Bliss Synergy scores for sorafenib in combination with KU-60019 at diferent doses. Table S16. Unique ATM substrates identifed with increased phosphorylation (log2≥0.5) in pHASED dataset for resistant cells in comparison to FLT3-ITD. Table S17. Vector mutations in FLT3 gene

Genes (507): AATF, ABCC1, ACOT1, ADNP, AGAP2, AGPS, AKAP8, AKT1, ALDOA, ANKIB1, ANKRD11, ANKRD52, ANKRD63, ANLN, ANP32B, APPL1, ARAP3, ARHGAP15, ARHGAP23, ARHGAP27, ARHGAP6, ARHGEF1, ARID4B, ARNT, ARRB1, ATF2, ATG9A, ATP13A1, ATP2A2, ATP2B1, ATP6V0A2, ATR, ATRIP, ATXN1, ATXN2, ATXN7L3B, AUP1, BARD1, BCL9L, BICRA, BLTP1, BOLA1, BORA, BORCS6, BRD1, BRD7, BRPF1, BRWD1, BUB1B, BZW2, C2CD5, CALM2, CAMSAP1, CAST, CC2D1B, CCAR2, CCDC61, CCND2, CCNL1, CCNL2, CD2AP, CDAN1, CDC26, CDCA5, CDCA7L, CDK11B, CDKN2AIP, CDT1, CENPC, CEP131, CEP170B, CEP350, CHAF1B, CHFR, CHKA, CHMP2B, CIC, CLIC1, CLTC, CLUH, CNTRL, CPSF2, CRTC3, CTDSPL2, DBF4, DBR1, DCK, DCP2, DCTN1, DDX10, DDX20, DDX42, DHX8, DIAPH1, DLGAP4, DNAJC2, DNAJC21, DNMT3A, DOCK10, DPH2, DTNB, DVL2, DVL3, DYNC1I2, DYRK1A, EAF1, EED, EEF1AKMT4, EEF1G, EEF2K, EHBP1L1, EHMT2, EI24, EIF2B5, EIF3E, EIF3F, EIF3G, EIF4EBP2, EIF4G3, ELF4, ELL, EMX2, ENTR1, EP300, EPC1, EPS15L1, ERBIN, ERCC5, EZH2, F2R, FAF1, FAM117B, FAM234B, FAM53A, FANCD2, FANCM, FBXL19, FGD2, FIGNL1, FIP1L1, FLNA, FLNB, FLT3, FRMD6, FXR1, FYB1, GABPB2, GAPDH, GATAD2A, GEN1, GIGYF1, GIT2, GNL3, GPATCH8, GRK6, GSK3A, GTF3C1, GTF3C4, GYS1, H2BC3, HASPIN, HCFC1, HDAC4, HDAC7, HEATR3, HELB, HELZ, HEXIM1, HEXIM2, HIPK1, HIVEP1, HMBOX1, HMGCR, HMGN1, HNRNPF, HNRNPH2, HNRNPUL1, HSPA4L, HSPA8, IFNGR1, IFT38, IKBKB, IKZF1, INO80, IRF3, IRS2, ISCU, ISYNA1, ITSN2, JADE1, JMY, JPT1, KAT5, KCNAB2, KCTD12, KDM1A, KDM2B, KIF2C, KMT2D, KMT5A, KPNA2, KPNA3, KSR1, LAS1L, LCOR, LCP1, LEMD2, LEMD3, LIMA1, LMNA, LNPK, LRBA, LRFN4, LRP12, LYSMD1, MACROH2A1, MAFK, MAP1A, MAP2K2, MAP7, MARCHF7, MAST2, MAST3, MAX, MDM2, MECP2, MED1, MED24, MED26, MEIS1, MEX3C, MICALL2, MIDN, MIEF1, MIER3, MIIP, MITF, MLLT3, MLX, MLXIP, MPHOSPH8, MRTO4, MSANTD2, MYLK, MYO1C, MYO9B, NAA30, NAA38, NAF1, NANS, NBN, NCKAP5L, NCOA1, NCOA3, NDC1, NEK4, NELFB, NFATC2IP, NFRKB, NIPBL, NOL7, NOL8, NOMO1, NR2C1, NRBP2, NSD3, NSF, NUP88, NUP93, NVL, OBI1, OFD1, OIP5, ORC1, ORC6, PAK1IP1, PAK4, PARG, PARN, PCNX3, PCYT1A, PDLIM5, PDZD8, PEAK1, PGAM1, PHAX, PHF12, PHF8, PHKB, PHOSPHO1, PHRF1, PIAS1, PIEZO1, PIP4P2, PITPNB, PMS2, POLL, PPIG, PPIL4, PPM1G, PPP1R10, PPP1R18, PPP1R9B, PPP6R2, PPRC1, PRKACA, PRR11, PRR12, PSD3, PSEN1, PSMA5, PSME3, PTOV1, PTPN3, PTPN7, PUS1, RAI1, RAI14, RBBP8, RBM19, RBM27, RBM28, RBM4B, RBMX, RBSN, RC3H1, RECQL5, RELT, RENBP, RESF1, RFFL, RGL2, RIN3, RIOK2, RNF13, RNF169, RNF20, RNF217, RNPC3, RPF1, RPL12, RPL18A, RPL22, RPL23A, RPL30, RPP38, RPRD1A, RPRD1B, RPS28, RPS3, RPS4X, RPS7, RPS8, RRN3, RRP1, RSRC2, RYBP, SACS, SAP130, SAP30BP, SAP30L, SATB1, SCRIB, SCYL3, SEMA4A, SET, SETX, SF3A1, SF3A3, SF3B1, SH3BP5, SH3BP5L, SHC1, SHKBP1, SLAIN1, SLC15A4, SLC20A1, SLC35H1, SLC38A1, SLC7A6OS, SLX4, SMARCA2, SMC1A, SMG1, SND1, SNRPA1, SNTB2, SNX2, SNX8, SORBS1, SORD, SP100, SPDL1, SPEN, SPHK2, SPN, SPOUT1, SQSTM1, SRPK2, SRPRA, SRSF7, STAMBPL1, STAT3, STAT5B, STIM1, STK10, STK3, STK4, STRN, STRN3, STT3B, SUPV3L1, SURF6, SUZ12, SYMPK, SYVN1, SZT2, TAB1, TACC1, TAF1, TAF12, TAF1C, TAF9, TAL1, TASOR2, TBC1D10A, TBC1D5, TBC1D9B, TCF12, TEPSIN, TFPT, TGFBR2, TGIF1, TGM1, TGS1, THOC2, TKT, TLE3, TLE4, TLK2, TMA16, TMC8, TMEM154, TMEM184B, TMEM209, TMEM245, TMEM51, TMEM94, TNRC18, TOE1, TOM1, TOX4, TP53BP2, TPRN, TRAPPC12, TRIM24, TRIOBP, TRMT10C, TRMT44, TRPV2, TSLIG3A, TTYH3, TUT7, TWF2, UBAP2, UBE2Z, UBR4, UIMC1, ULK2, UNG, UNK, USP37, USP7, USP9X, UTP3, UVRAG, VAV1, VCPIP1, VDAC1, VDAC2, VIRMA, WASL, WBP11, WDHD1, WDR37, WDR44, WDR77, WEE1, WIZ, WRN, WWOX, XRCC1, YAF2, YPEL5, ZBTB22, ZBTB44, ZEB1, ZEB2, ZFAND3, ZFPM1, ZNF263, ZNF280C, ZNF367, ZNF592, ZNF654, ZSWIM8, ZYX
Column: 12014_2023_9406_MOESM2_ESM.xlsx-Table_S5-Unnamed_6

Genes (812): AAK1, AARSD1, ABCF1, ABI1, ABL2, ABLIM1, ABR, ACACA, ACIN1, ACLY, ACSS2, ACTR10, ADD1, ADD3, AEBP2, AFF1, AKAP1, AKAP13, AKIRIN2, AKT1S1, ALS2, AMPD2, ANAPC1, ANKRD17, ANKS1A, ANP32A, AP3D1, APBB1IP, APEX1, API5, ARFGAP2, ARFGEF2, ARGLU1, ARHGAP17, ARHGAP21, ARHGAP25, ARHGAP30, ARHGAP45, ARHGEF18, ARHGEF2, ARHGEF7, ARID1A, ARID4A, ARL6IP6, ASAP1, ASPSCR1, ASXL2, ATAD1, ATAD5, ATF7IP, ATG2B, ATN1, ATRX, ATXN2L, ATXN3, AXIN1, BACC1, BAG6, BAP1, BAZ1A, BAZ1B, BAZ2A, BAZ2B, BBX, BCKDK, BCLAF1, BCR, BET1, BICD2, BIN2, BOD1L1, BRAF, BRAT1, BRCA1, BRD2, BRD3, BRD4, BRD8, BRF1, BUD13, BYSL, BZW1, C1orf35, CAD, CAMKK2, CANX, CARD9, CARHSP1, CASC3, CASP8, CASP8AP2, CBFA2T3, CBFB, CBX3, CBX5, CC2D1A, CCDC102A, CCDC12, CCDC186, CCDC43, CCDC6, CCDC86, CCNB2, CCNE2, CCNY, CD2BP2, CDC42EP4, CDCA2, CDCA3, CDK1, CDK12, CDK13, CDK2, CDK4, CDK7, CDKN1A, CDV3, CDYL, CENPA, CENPU, CEP170, CEP55, CGGBP1, CHAF1A, CHAMP1, CHD1, CHD4, CHD8, CHERP, CHRAC1, CIRSR, CLASP1, CLASP2, CLCC1, CLIP1, CMTR1, CNOT12, CNTLN, COIL, COMT, COPS3, COQ9, CPD, CR1L, CSDE1, CSNK1E, CSRP1, CSTF3, CTNNA1, CTPS1, CTR9, CUL4B, CUX1, CWC22, CXCR4, DAB2IP, DAXX, DCAF8, DCP1A, DDA1, DDX21, DDX24, DDX27, DDX41, DDX46, DDX5, DDX54, DDX55, DENND4C, DGCR8, DGKQ, DHX29, DIDO1, DKC1, DLGAP5, DMWD, DNAJC17, DNAJC5, DNMT1, DNTTIP2, DOCK2, DOCK5, DOK3, DPF2, DPYSL2, DSN1, DTD1, DTL, DUT, DYNC1LI1, EDC3, EDC4, EEF1B2, EEF1D, EEF2, EFHD2, EIF3B, EIF3C, EIF3K, EIF4B, EIF4E, EIF4EBP1, EIF4ENIF1, EIF4G1, EIF5, EIF5B, ELAC2, ELF1, ELF2, ELMO1, ELOA, EME1, EMG1, EML3, EML4, ENO1, EP400, EPHA2, ERCC6, ERCC6L, ERG, ESF1, ESYT1, ESYT2, ETV6, EXOSC5, FAM110A, FAM111A, FAM117A, FAM53B, FAM53C, FAM76B, FBXO31, FBXO38, FBXO42, FCER1G, FCHO2, FDX1, FHOD1, FKBP15, FLT3, FNBP1, FNBP4, FOXK1, FTSJ3, FXR2, G3BP1, GAB2, GAPVD1, GATAD2B, GCFC2, GCH1, GFPT1, GIGYF2, GIT1, GMIP, GMPS, GPATCH4, GPKOW, GPN1, GPS1, GRK2, GSE1, GTF2F1, GTF2I, GTPBP1, GTPBP4, GTSE1, H1-2, H1-4, H1-5, H2AX, HARS2, HDAC1, HDAC2, HDGF, HDGFL2, HEATR6, HECTD1, HIRIP3, HMGA1, HMGA2, HNRNPA1, HNRNPH1, HNRNPK, HNRNPM, HNRNPU, HP1BP3, HPS4, HSF1, HSP90AB1, HSPBP1, HSPH1, HTT, HUWE1, IBTK, IFITM3, IL16, ILRUN, IMPDH2, INCENP, INTS10, INTS12, INTS3, IREB2, IRF2BP1, IRF2BP2, IRF2BPL, ITPRID2, ITSN1, IVNS1ABP, IWS1, JADE3, JMJD1C, JUNB, JUND, KAT7, KCTD1, KDM1B, KDM2A, KDM3B, KDM5C, KHSRP, KIF13A, KIF15, KIF4A, KLC2, KLC4, KLF13, KMT2A, KMT2B, KNOP1, KRI1, L3MBTL3, LARP1, LARP4, LARP4B, LARP7, LBR, LCP2, LDLRAP1, LEO1, LIG1, LIG3, LIN37, LIN54, LIPE, LMNB1, LMNB2, LRRC47, LRRFIP1, LSM14A, MADD, MAP1S, MAP3K1, MAP3K7, MAP4, MAP4K1, MAP7D1, MARCKSL1, MARK2, MARS1, MATR3, MBD3, MCM10, MCM2, MCM3, MCM4, MCRIP1, MDC1, MEPCE, MEX3D, MFAP3, MIA2, MIA3, MICAL1, MINDY1, MIS18BP1, MKI67, MLF2, MNAT1, MON2, MORF4L2, MPHOSPH10, MRE11, MS4A2, MSH6, MTA1, MTA2, MTA3, MTFR1L, MTMR2, MTMR3, MUC13, MVB12A, MYBBP1A, MYC, MYCBP2, MYH9, MYO18A, NAP1L4, NAV1, NBEAL2, NCAPD2, NCBP3, NCF2, NCOA5, NCOR1, NCOR2, NEDD4, NELFE, NEMF, NFATC2, NFKB2, NFKBIB, NFX1, NHERF1, NHSL2, NIBAN1, NIFK, NIN, NKTR, NMT1, NOL9, NOLC1, NOP2, NOP56, NOP58, NPM1, NPM3, NSFL1C, NSRP1, NSUN2, NUCKS1, NUCLEOLIN, NUFIP2, NUMA1, NUP188, NUP210, NUP214, NUP98, OSBP, OSBPL8, OSTF1, OTUD4, OTUD7B, PABIR1, PABIR2, PABPN1, PACS1, PAK2, PALLD, PANK1, PATL1, PAXBP1, PBRM1, PCBP1, PCM1, PCNP, PDAP1, PDCD11, PDCD4, PDCD5, PDPK1, PDS5A, PDS5B, PFKL, PGK1, PGRMC1, PGRMC2, PHACTR4, PHF10, PHF2, PHF6, PHIP, PHLDB1, PI4K2A, PI4KB, PIKFYVE, PINX1, PJA1, PKM, PLA2G4A, PLCB3, PLCL2, PLEC, PLEKHA2, PLEKHG3, PLEKHG5, PLEKHO2, PNISR, PNN, POLA2, POLD3, POLR1G, POLR2A, POM121, POP5, PPAN, PPFIBP1, PPHLN1, PPP1R12A, PPP1R12C, PPP1R2, PPP1R35, PPP4R3A, PPP6R1, PPP6R3, PRAG1, PRKAA1, PRKAR1A, PRKAR2A, PRKAR2B, PRKD2, PRKRA, PRMT3, PRP4K, PRPF31, PRPF38A, PRPF40A, PRPSAP2, PRRC2A, PRRC2B, PRRC2C, PSD4, PSIP1, PSMA3, PSMF1, PTPN12, PTPN6, PUM2, PURB, PWP1, PWP2, PXN, R3HDM2, RAB11FIP1, RAB44, RABEP1, RABL6, RAD18, RAF1, RALBP1, RALGAPA1, RALGAPA2, RALY, RANBP2, RANBP3, RAPGEF2, RASAL3, RAVER1, RBBP6, RBM12, RBM14, RBM15, RBM15B, RBM17, RBM25, RBM33, RBM34, RBM39, RBM45, RBM7, RBM8A, RCC1, RCC2, RCSD1, REEP4, REPS1, RERE, RETREG2, RETREG3, REXO1, RFC1, RGS14, RGS18, RHBDF2, RIC8A, RIF1, RIN1, RIOK1, RIPOR2, RLIM, RMDN3, RNF2, RNMT, RNPS1, RPAP3, RPL13, RPL14, RPL18, RPL22L1, RPL28, RPL4, RPLP0, RPLP1, RPLP2, RPS13, RPS27, RPS3A, RPS6, RREB1, RRM2, RRP15, RRP1B, RRP8, RRP9, RSBN1, RUNX1, SAAL1, SAFB, SAMSN1, SAP30, SASH3, SBDS, SCAF1, SCAMP3, SCNM1, SEC22B, SEC31A, SEMA4D, SENP3, SEPTIN2, SEPTIN9, SERBP1, SETD1A, SETD2, SF1, SFR1, SGK3, SGTA, SH3BP1, SHANK3, SIK3, SIN3A, SIPA1, SIPA1L1, SLAIN2, SLC12A6, SLC16A1, SLC9A1, SLIRP, SLK, SLTM, SLX9, SMARCA4, SMARCA5, SMARCAD1, SMARCC1, SMARCC2, SMC3, SMN1, SNAP23, SNIP1, SNW1, SON, SPINDOC, SPRED1, SPTBN1, SRF, SRPK1, SRRM1, SRRM2, SRRT, SRSF1, SRSF10, SRSF4, SRSF6, SSR1, SSR3, SSRP1, STAT5A, STEAP3, STIM2, STMN1, STRIP1, STUB1, STX4, STX7, STXBP5, SUDS3, SUGP1, SUPT5H, SUPT6H, SYNJ1, SYNRG, SYTL3, SZRD1, TAB3, TAOK1, TARBP2, TAX1BP1, TBC1D1, TBC1D10B, TBC1D15, TBC1D25, TCEA1, TCOF1, TERF2IP, TFIP11, THOC5, THRAP3, TIAM1, TICRR, TIMELESS, TJP1, TJP2, TMEM185B, TMEM40, TMF1, TMPO, TMX1, TNIK, TNS3, TOMM34, TOMM70, TOP2A, TOP2B, TOPBP1, TOPORS, TOR1AIP1, TP53BP1, TPD52, TPD52L2, TPR, TPX2, TRA2A, TRA2B, TRIM28, TRIM33, TRIP10, TRIP12, TSSC4, TTF1, TUT1, U2AF2, U2SURP, UBAP2L, UBE2J1, UBE2O, UBE2T, UBE4B, UBL7, UBXN1, UBXN6, UBXN7, UFD1, UHRF1, UHRF2, UNC119, UNC13D, USF1, USO1, USP10, USP15, USP20, USP24, USP36, USP39, UTP14A, UTP15, UTP18, VAMP4, VIM, VPS13C, VRK1, VRK3, WAC, WAPL, WAS, WDR20, WDR4, WDR76, WHAMM, WIPF1, WIPI2, WNK1, WRNIP1, XPC, XPO4, XPR1, XRN2, YBX1, YBX3, YJU2, YTHDC1, ZC3H11A, ZC3H13, ZC3H14, ZC3H18, ZC3H4, ZC3HAV1, ZC3HC1, ZDHHC5, ZFP91, ZFYVE19, ZHX2, ZMYM2, ZMYM3, ZMYM4, ZNF106, ZNF219, ZNF318, ZNF609, ZNF622, ZNF800, ZNF830, ZNHIT2, ZNRF2, ZRANB2, ZW10, ZWINT
Column: 12014_2023_9406_MOESM2_ESM.xlsx-Table_S5-Unnamed_9

Genes (31): AAK1, ABL2, AKAP1, ARAF, BAZ1B, BCKDK, BRAF, CDK1, CDK12, CDK13, CDK7, FLT3, GRK2, MAP2K2, NUCKS1, PFKL, PGK1, PI4K2A, PRKAA1, PRKAR1A, PRKAR2B, PRKD2, PRKRA, PRP4K, RIOK1, ROCK1, STRAP, TAOK1, VRK1, VRK3, WNK1
Column: 12014_2023_9406_MOESM2_ESM.xlsx-Table_S6-Unnamed_3

Genes (58): AAK1, ABL2, AKAP13, BAZ1B, BCKDK, BRAF, CAMKK2, CDK1, CDK11B, CDK12, CDK13, CDK2, CDK4, CDK7, CDKN1A, CSNK1E, DCK, DGKQ, DYRK1A, EEF2K, GRK2, GSK3A, HIPK1, KSR1, MAP2K2, MAP3K1, MAP3K7, MAP4K1, MARK2, NOL9, NUCKS1, PAK2, PANK1, PFKL, PGK1, PI4K2A, PI4KB, PIKFYVE, PRKAA1, PRKAR1A, PRKAR2B, PRKD2, PRKRA, PRP4K, RAF1, RIOK1, SGK3, SIK3, SMG1, SRPK1, SRPK2, TAOK1, TLK2, TNIK, ULK2, VRK1, VRK3, WNK1
Column: 12014_2023_9406_MOESM2_ESM.xlsx-Table_S7-Unnamed_3

Genes (18): ATR, CDC7, CDK1, CDK16, CDK2, CDK7, CHEK1, CHEK2, CSNK2A1, MAPK1, MAPK3, MAPKAPK2, PRKCD, PRKCI, RPS6KA1, RPS6KA3, RPS6KB1, UHMK1
Column: 12014_2023_9406_MOESM2_ESM.xlsx-Table_S9-Table_S9

Genes (20): CDK7, EEF1D, EIF4B, HDAC1, HNRNPK, MCM2, MYH9, NCBP1, NOLC1, NPM1, NUCKS1, PDCD5, PRKAR1A, RAD18, RCC1, RPS6, RRM2, SF1, SNW1, TRIM28
Column: 12014_2023_9406_MOESM2_ESM.xlsx-Table_S9-Unnamed_2

Genes (27): ATR, CDC7, CDK1, CDK16, CDK2, CDK5, CDK7, CHEK1, CHEK2, CSNK2A1, GSK3A, GSK3B, MAPK1, MAPK10, MAPK14, MAPK3, MAPK8, MAPK9, MAPKAPK2, MTOR, PLK1, PRKACA, PRKCD, RPS6KA1, RPS6KA3, RPS6KB1, UHMK1
Column: 12014_2023_9406_MOESM2_ESM.xlsx-Table_S9-Unnamed_6

Genes (28): ABI1, CAD, DNAJC5, EEF1D, EFHD2, EIF4B, ETV6, HDAC1, HDAC2, HNRNPK, LBR, MCM2, MYC, MYH9, NCBP1, NOLC1, NPM1, NUCKS1, PDCD5, PHF6, PRKAR1A, RCSD1, RPS6, RRM2, SF1, SNW1, SSR1, TRIM28
Column: 12014_2023_9406_MOESM2_ESM.xlsx-Table_S9-Unnamed_7

Genes (38): AKT1, ATR, AURKB, BCR, CDC7, CDK1, CDK16, CDK2, CDK5, CDK7, CHEK1, CHEK2, CSNK1A1, CSNK2A1, ERBB2, GSK3A, GSK3B, MAPK1, MAPK10, MAPK14, MAPK8, MAPK9, MAPKAPK2, MKNK1, MKNK2, MTOR, PKMYT1, PLK1, PRKAA1, PRKACA, PRKCD, PRKD1, RPS6KA1, RPS6KA3, RPS6KB1, SRC, UHMK1, WEE1
Column: 12014_2023_9406_MOESM2_ESM.xlsx-Table_S10-Table_S10; 12014_2023_9406_MOESM2_ESM.xlsx-Table_S13-Table_S13

Genes (30): ANAPC1, CAD, CDK1, CGGBP1, EIF4E, ETV6, FLNA, HDAC1, HSP90AB1, LBR, MCM2, MRTO4, MYC, MYH9, NPM1, NUCKS1, PATL1, PDCD4, PDCD5, PRKAA1, PRKAR1A, RABEP1, RPL12, RPS6, RRM2, SF1, SUDS3, TIAM1, TRIM28, YWHAQ
Column: 12014_2023_9406_MOESM2_ESM.xlsx-Table_S10-Unnamed_2

Genes (44): AKT1, ATR, AURKB, CDC7, CDK1, CDK16, CDK2, CDK5, CDK7, CHEK1, CHEK2, CSNK2A1, DYRK2, ERBB2, GSK3A, GSK3B, MAP3K7, MAPK1, MAPK10, MAPK13, MAPK14, MAPK3, MAPK8, MAPK9, MAPKAPK2, MOS, MTOR, PAK1, PKMYT1, PLK1, PRKAA1, PRKACA, PRKCB, PRKCD, PRKCI, PRKD1, PRKDC, RAF1, RPS6KA1, RPS6KA3, RPS6KB1, SRC, UHMK1, WEE1
Column: 12014_2023_9406_MOESM2_ESM.xlsx-Table_S10-Unnamed_6; 12014_2023_9406_MOESM2_ESM.xlsx-Table_S13-Unnamed_6

Genes (57): ABI1, ANAPC1, ARRB1, CAD, CCND2, CDK1, CDK7, CGGBP1, CTNNA1, DNAJC5, DPYSL2, EEF1D, EIF4G1, ETV6, FLNA, HDAC1, HDAC2, HSF1, HSP90AB1, LBR, LIG1, MCM2, MCM4, MRTO4, MTA2, MYC, MYH9, NCBP1, NOLC1, NPM1, NUCKS1, PATL1, PDCD4, PDCD5, PGK1, PRKAA1, PRKAR1A, PTPN3, PXN, RABEP1, RAD18, RAF1, RALY, RCC1, RCSD1, RPL12, RPS6, RRM2, RRN3, SF1, SNW1, STMN1, SUDS3, TIAM1, TRIM28, U2AF2, VIM
Column: 12014_2023_9406_MOESM2_ESM.xlsx-Table_S10-Unnamed_7

Paper: PMC10082522
